Paper: PMC10550513
Source: Rummagene, which extracts columns of genes from supplementary tables. Genes are given as human symbols even where the study used another organism, and not in the table's order.

Column: main.nxml--Gene
Caption: normalized to PGK1 expression of the housekeeping gene. The primer sequences are listed in **Table 1**  Primers for quantitative real-time polymerase chain reactionALPRUNX2OSXSMOC2OMDIGF1JUNBBMP5ADRA1AIGF2ADRA1BCOL10A1BMP6PGK1
Genes (12): ADRA1A, ADRA1B, BMP5, BMP6, COL10A1, IGF1, IGF2, JUNB, OMD, PGK1, RUNX2, SMOC2
